Source: Rummagene, which extracts columns of genes from supplementary tables. Genes are given as human symbols even where the study used another organism, and not in the table's order.

Genes (20): ACE2 ADGRF4 CA10 CHGB CSN1S1 CSRP3 CUX2 FGF10 KLK14 LHFPL4 MPPED1 NPY PCSK1 RFX4 SEZ6 SLC4A4 SYT4 TRH UCP1 XIRP2
Column: Table_2.DOCX-0-Gene
Caption: by DESeq2 with the cut-off of P < 0.01 and absolute log2FC > 2 (**Supplementary Table 2**)  The DEGs between two genomic variation subgroups (top20, cluster 1 vs. cluster 2)  Click here for additional data file

Genes (129): ACE2 ADAM2 ADAM7 ADGRF4 ADH7 ADRB1 ALB ALDH3A1 ALKAL1 AMER3 ANKRD66 ARPP21 BPIFA1 BPIFB2 BPIFB3 C10orf71 C6orf15 C8B CA10 CA6 CARD18 CARTPT CCKBR CGA CGB5 CHAT CHGA CHGB CIMIP1 CLCA2 CLVS2 COX7B2 CPLX2 CRCT1 CSF3 CSN1S1 CSN2 CSRP3 CTNNA2 CUX2 CYP2A7 DCAF4L2 DCD DPPA2 ERN2 FDCSP FGA FGF10 FGF4 FGG FRG2B GABRA1 GABRA2 GABRA4 GABRG2 GAGE1 GC GJD2 GKN2 GNAT3 GRIA2 HAO2 IL36B IRS4 ISX KLHL1 KLK14 KLK3 KRT20 LALBA LBP LBX1 LCE3D LGI1 LHFPL4 LRRC53 MAGEA1 MAGEA10 MAGEB16 MAGEB2 MEPE MMP26 MPPED1 MUCL1 MYL1 MYL7 NCAN NEUROD1 NPY OLFM3 OR5M11 OR6T1 PAGE1 PAX7 PCSK1 PNLIPRP3 PTH2 REG1A RFX4 RIPPLY2 SBSN SCGB1A1 SCRT2 SERPINB4 SEZ6 SLC18A3 SLC30A8 SLC4A4 SMR3B SPANXC SPINT3 SPRR4 SST SYT4 TERB2 TEX15 TMEM196 TRH TRIM49B UCN3 UCP1 UGT1A7 UGT2B4 VCX3A XAGE5 XIRP2 XKR7 ZFP42 ZFY
Column: Table_3.XLSX-Table_S3-Table_S3_The_univariate_cox_results_of_130_DEGs
Caption: LASSO-penalized multivariate modeling, an 11 coefficient-based-risk model called GVRM was constructed (Figures 3D,E and **Supplementary Table 4**)  The coefficients of 11 genes involved in GVRM  Click here for additional data file

Genes (11): CSF3 FDCSP FGF10 ISX KLK3 NPY OR6T1 SST TERB2 VCX3A XIRP2
Column: Table_3.XLSX-Table_S4-Table_S4_The_coefficients_of_11_gene_involved_in_GVRM

Paper: PMC8505672
